Source: Rummagene, which extracts columns of genes from supplementary tables. Genes are given as human symbols even where the study used another organism, and not in the table's order.

Genes (101): CYB5R3, NAGA, TMEM131, P4HA2, PCDHA9, MCM7, SLC4A9, MS4A6A, MMP1, APOC1, TNK1, EPHA1, RCL1, CSDC2, NFAM1, ATXN3, LILRA5, BEND6, CLU, ABCA7, LMAN2L, RIN3, L3MBTL2, NFYA, PILRA, EED, TRIM4, GAL3ST4, SESTD1, SREBF2, RABEP1, MEI1, AGFG2, ZAP70, ZMAT2, SPATA20, ZNF232, ACTR1B, CHRNE, EP300, TAS2R60, CLMN, HECW1, RPL5, ACSL6, NARS2, GIGYF1, ARFGAP3, BIN1, DST, CAMTA2, GEN1, NUP88, CPSF4, PMM1, ACHE, WBP2NL, PSMC5, EPS8L2, EXOC1, POLR2L, VEZT, DOK3, POLR3H, GAB2, CASS4, PFDN1, POLR2E, LAMTOR4, SNU13, CYP2D6, AP2A2, APOE, HS3ST1, PVRIG, XPNPEP3, CYSTM1, ATP1B2, VPS25, PHRF1, MUC6, FAM209B, TC2N, NDUFA6, TAF6, TCF20, CSTF1, ZYX, ACTL6B, ACO2, TRIM56, AP4M1, USP35, ZSCAN21, AZGP1, SMDT1, PILRB, NYAP1, WSCD1, STAG3, POLDIP3
Column: 12920_2019_574_MOESM1_ESM.xlsx-TableS6-TableS6_Differentially_expressed_genes_DEGs_between_AD_and_non-AD_in_each_brain_tissue_in_each_dataset
Caption: AD SNPs were obtained from the GWAS catalog database (Release 20,**1**)  Tables S1 List of 392 non-coding AD SNPs. Table S2 List of 127 tissues or cell types. Table S3 List of 25 chromatin states from ChromHMM. Table S4 Gene functional enrichment analysis using DAVID database. Table S5 Gene functional enrichment analysis using the MSigDB database. Table S6 Differentially expressed genes (DEGs) between AD and non-AD in each brain tissue in each dataset. Table S7 List of neuronal tissues or cell types in which 19 SNPs are located in TF-binding sites from ENOCDE ChIP-seq data. Table S8 List of tissues or cell types in which AD candidate gene loci showed enhancer activity. Table S9 List of tissues or cell types in which rs1476679 or rs7364180 loci showed enhancer activity. Table S10 List of tissues or cell types in which rs1476679 or rs7364180 loci are located in CTCF-binding sites from ChIP-seq data in UCSC genome browser. Table S11 ChIP-seq experiments recorded in ChIP-Atlas. Table S12 Diseases associated with SREBF2. Table S13 SREBF2 targets from TRRUST. (XLSX 71 kb)

Genes (20): FDFT1, PON2, PPARG, HMGCR, LRP1, FDPS, NPC1L1, ABCA1, PON1, PCSK9, ACOT7, LIPC, FAS, PRSS8, LDLR, MTTP, HNF4A, ABCG5, FABP6, ABCG8
Column: 12920_2019_574_MOESM1_ESM.xlsx-TableS13-TableS13_SREBF2_targets_from_TRRUST

Paper: PMC6734281
